Paper: PMC10962707
Gene lists read by software from the paper's tables and supplementary files (Rummagene). Names were converted to human gene symbols, whatever the organism studied; row order is not kept.

Column: media-1.xlsx-Table_S3-Supplementary_Table_3_List_of_genes_differentially_regulated_in_the_same_direction_for_both_species
Genes (763): AASDHPPT, ABCB9, ABCC5, ABHD11, ABHD12, ABHD13, ABHD5, ABHD6, ABRACL, ACAT1, ACBD5, ACKR3, ACP2, ACP5, ACSL4, ACTR10, ADAM22, ADAMTS12, ADAMTS14, ADAMTS16, ADAMTS3, ADAMTSL3, ADCY2, ADCY8, ADIPOR1, ADPGK, AEBP1, AGRN, AIFM1, AJM1, AKR1B1, ALG5, ALOX5AP, AMD1, AMFR, ANAPC10, ANGPTL1, ANKH, ANO1, ANXA8, AP3M1, APBB2, APC2, APCDD1, APH1B, API5, APIP, ARAP3, ARFRP1, ARHGAP22, ARHGAP33, ARHGEF28, ARL2BP, ARL5A, ARL5B, ARMC1, ARMCX3, ARNT2, ARRDC1, ARSA, ASPHD2, ATAD1, ATL2, ATL3, ATP1A1, ATP1B3, ATP5F1B, ATP5MK, ATP6V0D1, ATP6V0E1, ATP6V1A, ATP6V1D, ATP6V1E1, ATP6V1G1, ATP6V1H, ATRNL1, ATXN1, AVPI1, AZIN1, BAG2, BAHCC1, BAIAP2L1, BBC3, BCAM, BCAP31, BCDIN3D, BCL2L1, BCL9, BECN1, BGN, BHLHE41, BLTP2, BMP4, BMPR1A, BMPR1B, BPGM, BPNT1, BTBD1, BTBD19, C11orf87, C1GALT1C1, C1orf21, C4A, C4orf46, C5orf15, C8orf58, C9orf40, C9orf72, CA2, CAB39, CABIN1, CACNA1D, CACNA2D3, CACNG7, CALU, CAPRIN2, CARD10, CASD1, CBFB, CBX2, CCDC102A, CCDC107, CCDC127, CCDC57, CCDC80, CCT6A, CCT8, CD24, CD47, CD55, CD82, CDC50A, CDKN2B, CEMIP, CEP131, CEP20, CERCAM, CERS2, CERS5, CFL2, CGRRF1, CHAC1, CHL1, CHMP1B, CHMP5, CHORDC1, CHRDL2, CIAO1, CIAPIN1, CISD1, CKS1B, CLASP2, CLCN4, CLDND1, CLIP4, CLN5, CMPK1, CMTM6, CNIH4, CNN3, CNOT8, CNTRL, COL16A1, COL27A1, COL6A1, COL6A2, COL6A3, COPS8, COQ10B, COQ2, COQ3, COX11, COX18, COX7B, COXFA4, CPSF2, CRIP2, CRISPLD2, CROCC, CRYBG3, CSE1L, CSF1, CSF2RB, CSGALNACT1, CTDSP2, CUL5, CXCL14, CYCS, DCK, DCPH1, DCUN1D1, DDIT4L, DENND2B, DEPP1, DHRS7, DHRS7B, DIO2, DIPK1A, DLAT, DLD, DNAJB9, DNAJC15, DNAJC3, DOCK10, DOCK4, DOCK6, DOK6, DSEL, DSP, DUSP10, DUSP14, DYNC1LI1, DYNLT3, EBF2, EEF1AKMT1, EEF1D, EEF2, EFNA3, EFNB3, EFS, EGR2, EGR3, EIF2B3, EIF3F, EIF4E, EIF4E3, ELMOD2, ELP3, EMC3, EMC4, EMC7, EMILIN2, ENPEP, ENPP2, ENSA, EPB41L4B, EPHA5, EPHB6, EPS8L2, ERG, ERLEC1, ESD, ETFDH, ETV4, EVC, EXOC2, EXOC5, EXOSC9, FAM107B, FAM114A2, FAM131B, FAM171B, FAM193B, FAM3C, FBXO28, FBXO6, FBXW11, FEM1C, FEZ1, FGF10, FLRT2, FLRT3, FMNL3, FMO1, FN1, FNDC5, FOXF1, FOXN2, FZD3, FZD8, G3BP1, G6PC3, GALNT1, GALNT11, GALNT16, GAS2L3, GBA1, GBE1, GBP5, GDE1, GDF6, GFM1, GFRA1, GHITM, GHR, GJA1, GK, GLO1, GLRB, GMFB, GNL3, GOLT1B, GON7, GPC4, GPD2, GPR27, GPR39, GRAMD2B, GRIK5, GSC, GTF2B, H1-2, H2AJ, H2BC11, HACD3, HAGH, HAND2, HCFC2, HCN2, HELLS, HIGD1A, HIP1, HLF, HMGB3, HNRNPH2, HSD11B1, HSD17B12, HSDL2, HSF2, HSPA14, HSPA4, HSPH1, ICE1, ICMT, IDE, IDH3A, IFNGR1, IFT27, IGFBP4, IGFBP6, IKBKE, IL13RA2, IL18BP, IL20RA, IMPA1, INAFM1, INMT, INSIG2, INTS2, ISLR, ISYNA1, ITFG1, ITGAV, ITGB4, IVNS1ABP, IZUMO4, JKAMP, JUN, KCNAB1, KCNJ15, KCNJ2, KCNMB4, KDR, KIAA1755, KLF7, KLHL12, KLHL13, KLHL7, KPNA1, KREMEN1, LACTB2, LAMA1, LAMA5, LAT2, LGALS3BP, LHFPL6, LIN7C, LINGO1, LOXL4, LPAR1, LPAR2, LRCH2, LRRC75A, LTAP1, LTBP2, LXN, LYL1, M6PR, MAB21L2, MAF1, MAGI3, MAGT1, MAPK1, MCF2L, MCTP2, MED21, MFSD8, MGST1, MICAL1, MICALL2, MICOS10, MID2, MIEN1, MINDY3, MKKS, MKX, MMD, MMGT1, MNMIP1, MOB3C, MOB4, MORN1, MPPED2, MRGPRF, MRPL22, MRPL32, MRPL36, MRPS28, MSANTD4, MTCH1, MTCH2, MYO1B, NAP1L1, NCAM1, NCOA4, NDFIP1, NDFIP2, NDRG2, NDUFAB1, NDUFS1, NDUFS5, NETO2, NFS1, NIBAN3, NIF3L1, NIPA2, NKIRAS1, NOL4L, NOP10, NPC1, NPC2, NPR2, NPR3, NPTN, NR4A2, NUDT5, NUMBL, NUP50, OCIAD1, OGT, OSTF1, P4HA3, PAK3, PALM3, PALMD, PAQR6, PARM1, PARPBP, PARVB, PAX1, PCDH7, PCDHB16, PCDHB2, PCDHB3, PCDHB7, PCK2, PCNT, PCYOX1, PDE1A, PDE3A, PDE3B, PDE4B, PDE4D, PDE4DIP, PDE5A, PDE7B, PDE8B, PDHX, PDPN, PEAK1, PEAR1, PHF6, PI4K2B, PIANP, PIEZO2, PIK3R3, PINX1, PITPNC1, PKIB, PLD1, PLD3, PLEKHA5, PLEKHG1, PLIN4, PLXNA1, PML, PNISR, PNO1, PNPLA3, POLR2L, POMGNT2, PON2, POP1, POSTN, PPA1, PPM1L, PPP1R2, PPP1R3C, PPP2CA, PPP2CB, PPP2R1B, PRCP, PRDM16, PRDX2, PREB, PREPL, PRKAR1A, PRSS35, PSMA1, PSMA2, PSMC2, PSMD1, PSMD7, PTAR1, PTGES3, PTGFR, PTGIR, PTPN14, PTPRE, PTPRN, PYROXD2, PYURF, RAB11B, RAB18, RAB23, RAB26, RAB27B, RAB6A, RAF1, RANBP6, RAPGEF3, RARRES1, RASSF8, RBM28, RCOR2, REEP1, REEP3, REEP5, RELB, REPS2, RESF1, RETREG1, RGCC, RGL2, RHOBTB3, RING1, RIPK3, RLIG1, RND3, RNF11, RNF113A, RNF149, RNGTT, ROBO3, RORA, RP2, RPE, RPF2, RPN1, RPS6KA1, RRN3, RSRC1, RTKN2, RWDD1, RXFP1, S1PR1, SAR1A, SAR1B, SARAF, SBNO2, SCAMP1, SCARB2, SCIN, SCOC, SDCBP, SDF2, SDK2, SEC14L2, SEC22B, SEL1L3, SELENOF, SELENOP, SELENOT, SEMA4B, SEMA4G, SEMA6A, SEMA6C, SENP2, SERINC1, SETD7, SFRP4, SFSWAP, SGCB, SGK3, SGPL1, SGPP1, SHFL, SHISAL1, SHOC2, SIK2, SIX1, SLBP, SLC20A1, SLC22A5, SLC25A20, SLC25A30, SLC25A42, SLC25A46, SLC30A6, SLC30A9, SLC35B1, SLC35B2, SLC35G1, SLC36A4, SLC39A10, SLC39A9, SLC4A3, SLC6A17, SLC6A9, SLC71A1, SLC71A2, SLC8A1, SLC9B2, SLC9D1, SLPI, SMARCD1, SNCAIP, SNED1, SNRPA1, SNRPD1, SNX32, SOCS2, SORBS3, SORCS2, SOX9, SPCS1, SPCS2, SPEG, SPON1, SPPL2A, SRPRB, SRSF10, SSBP4, SSH3, ST3GAL5, ST6GALNAC5, STAM, STARD7, STEAP1B, STK11, STK11IP, STK3, STON2, STX7, SV2A, SYNPO2, SYT11, TAC1, TARDBP, TBC1D2, TBX15, TCEAL8, TCF7, TEAD4, TEK, TENM4, TEX264, TGFBR1, THBD, TIAM1, TIMP1, TIMP3, TJAP1, TLCD2, TLCD4, TLE2, TM2D1, TM2D2, TM9SF3, TMBIM4, TMC4, TMC7, TMCO1, TMED2, TMED4, TMED5, TMEM128, TMEM131L, TMEM147, TMEM168, TMEM178B, TMEM200A, TMEM205, TMEM208, TMEM248, TMEM33, TMEM44, TMEM59, TMEM9B, TMTC4, TMX1, TMX4, TNC, TNFAIP2, TNFSF15, TNIP1, TNIP2, TNPO1, TNS1, TOB1, TOR1B, TRAK2, TRAM1, TRAPPC13, TRAPPC4, TRAPPC6B, TRIM2, TSG101, TSHZ2, TSPAN3, TSPAN31, TTC13, TTC19, TWF1, TXN, UBA3, UBB, UBE2A, UBE2B, UBE2G1, UBE2N, UBE2W, UBQLN1, UNC45A, UNC50, USP21, USP33, USP39, USP53, UTP25, UTP4, VBP1, VDAC3, VMA12, VMA21, VPS37A, VWA7, WNT5A, YAF2, YIPF1, YWHAQ, ZBTB33, ZC3H12A, ZDHHC14, ZFAND6, ZMPSTE24, ZNF106, ZNF24, ZNF365, ZNF496, ZNF575, ZWILCH, ZWINT
